Gene lists read by software from the paper's tables and supplementary files (Rummagene). Names were converted to human gene symbols, whatever the organism studied; row order is not kept.

Genes (5): ANGPTL4, CTCF, IGF2BP2, VEGFA, VEGFC
Column: 10238_2025_Article_1979.nxml-Table_2-Target

Genes (8): E2F3, EN2, HK1, KLF12, RBPJ, SLC38A1, TCF7, ZFX
Column: 10238_2025_Article_1979.nxml-Table_3-Target

Paper: PMC12769645
